Paper: PMC7042174
Gene lists read by software from the paper's tables and supplementary files (Rummagene). Names were converted to human gene symbols, whatever the organism studied; row order is not kept.

Column: fphar-10-01675.nxml--Target
Caption: together with the respective number of actives, decoys and resulting conformers are shown in **Table 1**  The list of 38 protein targets that we considered in this study along with the number of active and decoy molecules that were available for each protein target, and the respective number of active and decoy conformers we generated. These targets correspond to the “Dud38” subset in DUD-EACEACESADAALDRAMPCANDRCDK2COMTDYREGFRESR1FA10FGFR1GCRHIVPRHIVRTHMDHHS90AINHAKITHMCRMK14NRAMPARP1PDE5APGH1PGH2PNPHPPARGPRGRPUR2PYGMRXRASAHHSRCTHRBTRY1VGFR2
Genes (20): ABCD2 ACE ADA AHCY CDK2 COMT DHFR EGFR ESR1 FGFR1 INHA NR3C1 NR3C2 PARP1 PDE5A PPARG PYGM RXRA SRC THRB
